Paper: PMC4988046
Gene lists read by software from the paper's tables and supplementary files (Rummagene). Names were converted to human gene symbols, whatever the organism studied; row order is not kept.

Column: 40246_2016_Article_84.nxml--Ensemble_ID
Caption: top 20 up-regulated genes listed in Table 2 included cytokines and immune response-related genes (CSF**3**)  Top 20 down-regulated genes in periodontitis tissuesSERPINA12MT4H19KRT2DSC1PSORS1C2KRT27LCE3CAQP5LCE6AC9orf152LCE1BLCE2DNOS1SPINK9TNNT3ELMOD1KRT1SHISA9
Genes (18): AQP5 C9orf152 DSC1 ELMOD1 KRT1 KRT2 KRT27 LCE1B LCE2D LCE3C LCE6A MT4 NOS1 PSORS1C2 SERPINA12 SHISA9 SPINK9 TNNT3

Column: 40246_2016_84_MOESM13_ESM.xlsx-Th17-gene
Genes (6): IL17A IL17C IL17F IL22 IL23A IL6

Column: 40246_2016_84_MOESM10_ESM.xlsx-A3SS-Gene_ID; 40246_2016_84_MOESM9_ESM.xlsx-A3SS-Gene_ID
Genes (9): DNAJC10 FAXDC2 FBLN1 GGT1 ICE2 MMAB PSAP RPS24 SRSF5

Column: 40246_2016_84_MOESM10_ESM.xlsx-MXE-Gene_ID; 40246_2016_84_MOESM9_ESM.xlsx-MXE-Gene_ID
Genes (30): ABI1 CD44 CD46 DHRS4L2 DPP8 DSTYK FAXDC2 GUK1 ITPK1 LAMA3 LDHA LSP1 MACROH2A1 MTMR1 OGDH PGLYRP4 POSTN PPP2R5C PSMD4 RABAC1 SCEL SF3B3 SH3GLB2 SIRAL1 SPINK5 STYXL1 TRADD UROD VEGFA ZNF562

Column: 40246_2016_84_MOESM10_ESM.xlsx-RI-Gene_ID; 40246_2016_84_MOESM9_ESM.xlsx-RI-Gene_ID
Genes (74): ADM ANAPC5 ASXL1 ATP13A1 ATP5F1D AUP1 CALCOCO1 CDK18 CIAO1 CLEC7A CLK4 CREBZF CRELD1 CYP4F12 CYTH4 DDX17 DGKA DUOXA2 ECHDC2 EIF2B5 EML3 EXOSC2 FASTK FBXO9 FLII GALT GLYCTK GORASP1 GPATCH2L GSDMD HDAC6 HDAC7 HECTD3 HNRNPH1 IDH3A ILK LARGE2 LMLN LRRC51 MARS1 MCM3AP MIB2 MICALL2 MTMR11 NAA40 NBEAL2 NIT2 OXA1L PFKM PHRF1 PIAS3 PREB PRRT3 PSMD13 RAB24 RBM25 RBM3 RBM6 RGS1 RPLP0 RRP8 SCYL1 SGSM3 SLC47A2 SRSF5 SRSF7 TMEM184A TRABD UROD VPS28 ZFAND2B ZFPL1 ZNF3 ZWINT

Column: 40246_2016_84_MOESM10_ESM.xlsx-SE-Gene_ID; 40246_2016_84_MOESM9_ESM.xlsx-SE-Gene_ID
Genes (41): AKIP1 AOPEP BCL2A1 CAST CD44 CTNND1 CYP3A5 DSC3 FASTK FN1 GJB6 GK HAPLN3 HLA-DQB1 HNRNPM IL1RN IL36G KLK12 LAMP2 LMO7 MAPK9 MMAB MRPL3 MYL6 NMRK1 NSUN3 P4HA2 POSTN RAC1 RPS24 SEC31A SIK1 SNRNP70 SPINK5 SRSF7 TMEM260 TMEM45A TRIP10 USP53 USP8 YPEL5

Column: 40246_2016_84_MOESM2_ESM.docx-0-Gene_name
Genes (10): CDON CHP2 CXCL2 ICAM1 IL19 IL6 LYN MMP13 NOS1 SERP1

Column: 40246_2016_84_MOESM4_ESM.xlsx-Down-regulated-Ensembl_id
Genes (52): AADAC AADACL2 AQP5 ASPRV1 BARX1 BOC C9orf152 CCER2 CDON CHP2 COMP DNASE1L2 DNER DSC1 ELMOD1 FLG2 FREM2 HRNR ISL2 KPLCE KPRP KRT1 KRT10 KRT2 KRT27 KRT76 LCE1A LCE1B LCE1C LCE1F LCE2A LCE2B LCE2C LCE2D LCE3C LCE6A LGALS7 LORICRIN MAPT MT4 NKPD1 NOS1 NPR3 PRELP PSORS1C2 SERPINA12 SERPINB12 SFRP1 SHISA9 SPINK9 STAC2 TNNT3

Column: 40246_2016_84_MOESM4_ESM.xlsx-Down-regulated-Gene_symbol
Genes (51): AADAC AADACL2 AQP5 ASPRV1 BARX1 BOC C9orf152 CCER2 CDON CHP2 COMP DNASE1L2 DNER DSC1 ELMOD1 FLG2 FREM2 HRNR ISL2 KPLCE KPRP KRT1 KRT10 KRT2 KRT27 KRT76 LCE1A LCE1B LCE1C LCE1F LCE2A LCE2B LCE2C LCE2D LCE3C LCE6A LGALS7 MAPT MT4 NKPD1 NOS1 NPR3 PRELP PSORS1C2 SERPINA12 SERPINB12 SFRP1 SHISA9 SPINK9 STAC2 TNNT3
